Paper: PMC6177476
Gene lists read by software from the paper's tables and supplementary files (Rummagene). Names were converted to human gene symbols, whatever the organism studied; row order is not kept.

Column: 41541_2018_84_MOESM1_ESM.docx-21-Antibody
Caption: screened for eligibility and 45 subjects were identified as eligible at enrolment (Supplementary Figure **SF1**)  Supplementary Information
Genes (6): CD8A CD19 CD4 IL2 CD14 LAMP1
